Gene lists read by software from the paper's tables and supplementary files (Rummagene). Names were converted to human gene symbols, whatever the organism studied; row order is not kept.

Genes (742): ABAT, ABCA1, ABCF2, ABHD13, ABHD2, ABI1, ABI2, ABL1, ABL2, ABR, ACO1, ACO2, ACVR2A, ADAMTS18, ADAMTS3, ADCY9, ADGRB3, ADGRL3, ADNP, ADRA2B, AEBP2, AFF4, AGAP1, AGO2, AGO3, AGPS, AKAP12, ALDH1L1, AMD1, AMOTL1, ANKRD10, ANKRD13C, ANKRD17, ANKRD28, ANKS1B, ANP32E, AP3M1, APBA2, APMAP, ARFIP1, ARHGAP17, ARHGAP5, ARHGEF12, ARID1A, ARID2, ARID4B, ARID5B, ARPP19, ASF1A, ASH1L, ASPH, ASPNAT, ASXL3, ATG7, ATP1B1, ATP2A2, ATP5MC1, ATP6V1A, ATP8A1, ATP9A, ATRN, ATXN1, ATXN7L1, B3GAT1, BAAT, BACH2, BCL11B, BCL2, BCL9L, BECN1, BICD1, BICRAL, BIVM, BLMH, BMPR1B, BMPR2, BNIP3, BRSK2, BRWD1, BTBD1, BTBD3, BTBD7, C15orf61, CA2, CACNA1C, CACNB4, CALD1, CALM1, CALML4, CALN1, CASP8, CAV1, CBLB, CBLN2, CCBE1, CCSER1, CCSER2, CD2AP, CDC27, CDC42BPB, CDC73, CDH11, CDH13, CDK1, CDK14, CDK15, CDK17, CDY2A, CDYL, CELF1, CELF2, CEP97, CFL2, CHAC1, CHD4, CHD7, CHD9, CHODL, CHRM2, CHRM3, CHRNA5, CIRSR, CIT, CLDN22, CLIC4, CNOT2, CNOT6L, CNTN1, CNTNAP5, COL25A1, COPS2, COPS8, CPEB2, CPEB3, CPEB4, CREB5, CREBBP, CREBRF, CREM, CRIM1, CRK, CSNK1G1, CTBS, CTNNB1, CYRIA, DAB1, DCBLD2, DCLRE1C, DCN, DDI2, DENND5B, DICER1, DIDO1, DLG2, DLG3, DNAH3, DNAJA1, DNAJC15, DOCK4, DOCK9, DPP8, DPYD, DRD5, DSEL, DST, DTNA, DTWD2, DUS4L, DUSP1, DYRK2, EBF2, EBF3, ECT2, EDIL3, EFEMP1, EGFL6, EGLN1, EIF1, EIF4E3, EIF5B, ELAVL1, ELAVL2, ELF2, ELFN2, ELK4, ELL2, ELOC, ELOVL2, EML4, EML6, EMX2, ENAH, EPAS1, EPB41L2, EPC2, EPHA3, ERBIN, ERC1, ERO1B, ERRFI1, ESRRG, ETS1, EXOC6B, FAM110B, FAM133A, FAM133B, FAM171A1, FAM177A1, FAM199X, FAM3C, FAT1, FBXL16, FBXO28, FBXO43, FBXO8, FBXW7, FEM1C, FGF10, FGF13, FGF20, FGFR2, FHIP2A, FHL2, FLAD1, FLRT3, FNBP1L, FNIP2, FOXB1, FOXD4L3, FOXD4L5, FOXD4L6, FOXJ1, FOXJ2, FOXK2, FOXN3, FOXO3, FOXP1, FRMPD4, FST, FSTL5, FZD4, FZD5, GABRB2, GABRG2, GALNT7, GATA6, GCHFR, GDF10, GDPD5, GFRA1, GIGYF2, GJA1, GLRA2, GLRA3, GLYR1, GNAQ, GNAZ, GNPNAT1, GOLGA1, GOLGA7, GOLT1B, GOPC, GPC6, GPM6B, GPR26, GPR35, GRIA2, GRIN2A, GRM1, GRM2, GRTP1, GTPBP1, GUCY1A1, HBS1L, HCN1, HDAC9, HECW2, HGF, HHIP, HIVEP2, HLF, HMCN1, HMGCR, HPRT1, HS3ST5, HSP90B1, HSPA12A, HSPD1, HSPE1-MOB4, HTT, HYCC1, HYCC2, IFT81, IGF1R, IGFBP5, IKBIP, IL17A, IL1RAPL1, ILRUN, INO80D, INPP4A, INTS8, IP6K2, IRS1, ISOC1, ITCH, ITFG1, ITPKB, ITPR1, ITPR2, JAG2, JAZF1, JMJD8, JPH1, JPH3, JPT1, KCNA2, KCNB1, KCND2, KCNE4, KCNJ13, KCNJ15, KCNJ2, KCNMB3, KCNQ5, KDM5A, KIF13A, KIF16B, KIF1B, KIF21B, KIF3B, KLHL26, KLHL3, KMT2A, KMT2C, KPNA5, LANCL1, LARP4B, LDLRAP1, LEF1, LEPROTL1, LGI2, LHFPL6, LHX2, LHX8, LMBRD1, LMO2, LPAR1, LRBA, LRFN4, LRMDA, LRP12, LRRC40, MAFB, MAGI3, MALSU1, MAML3, MAN1C1, MAP1B, MAP3K19, MAP3K7CL, MAP4, MAPK1, MBNL1, MBNL2, MBNL3, MBTD1, MCC, MCTP1, MED28, MET, MICAL3, MIER3, MKLN1, MKX, MMD, MMP16, MNAT1, MOB4, MOCS1, MOSMO, MPHOSPH8, MRPL43, MRPL54, MSH6, MSI2, MSMO1, MSTN, MT-ATP6, MTCL3, MTF1, MTURN, MYBL1, MYH10, MYO1E, MYPN, MYRF, NAA30, NAA50, NALF1, NAV1, NCAM1, NCOA2, NDNF, NEBL, NEO1, NETO2, NF1, NFASC, NFAT5, NFATC2, NFIA, NFIB, NFYC, NOAZFP, NOL4, NPC1, NPR3, NPTN, NPTX1, NR2C2, NR3C1, NR4A3, NR5A2, NRCAM, NSG1, NUBP2, NUTF2, OLFM3, OLFM4, ONECUT2, OR4A5, ORC4, OTUD4, OTUD7A, OXR1, P2RX2, PAFAH1B2, PALM2AKAP2, PALS1, PAMR1, PAOX, PARD6B, PAX6, PCDH11X, PCDH11Y, PCGF5, PCNX1, PDAP1, PDCD6, PDE11A, PDE3B, PDE4D, PDGFRA, PDS5A, PDS5B, PDZD8, PELI1, PEX6, PGAP6, PGRMC2, PHC3, PHF14, PHF6, PHIP, PHLPP1, PHTF2, PIAS2, PICALM, PIK3CA, PIK3CD, PIP4P2, PISD, PITPNC1, PITPNM2, PKNOX1, PKNOX2, PLAG1, PLCB1, PLEKHA1, PLEKHA7, PLEKHG7, PLK4, PLS3, PNISR, PNN, POLR3E, POLR3G, POU2F1, POU6F2, PPM1A, PPP1CC, PRDM5, PRG4, PRIM2, PRKACB, PRKAR2A, PRKCE, PRLR, PRP4K, PRSS57, PSD3, PSMA5, PSMG1, PTBP2, PTBP3, PTCH1, PTGFRN, PTK2, PTPN23, PTPN3, PTPRK, PTRH2, PURA, PYGO1, RAB10, RAB3IP, RAB8B, RAC1, RALA, RALGPS2, RAPGEF4, RASA1, RASD1, RASGEF1B, RBPJ, RCOR3, RDH10, RDX, RELCH, RGN, RHOB, RIMBP2, RLIM, RMND5A, RNF128, RNF145, RNF182, RORB, RPA1, RPS6KB1, RPTOR, RRAGC, RRAS2, RRP7A, RTCB, S1PR1, S1PR3, SALL4, SBF2, SCAF8, SCD5, SCN1A, SCN2A, SCN3A, SDC2, SDHD, SDR42E1, SECISBP2L, SEH1L, SEMA7A, SERTAD4, SESN3, SETBP1, SGSM2, SHOX2, SHTN1, SIAH1, SIK1, SIK2, SIRT6, SLAIN2, SLC12A2, SLC16A14, SLC16A6, SLC25A12, SLC25A26, SLC25A36, SLC25A6, SLC38A11, SLC38A2, SLC39A13, SLC44A1, SLC4A4, SLC4A7, SLC6A4, SLC9A6, SLIT2, SLITRK4, SMAD2, SMAP1, SMARCA2, SMIM13, SMIM21, SMNDC1, SNTB1, SNTG1, SNX17, SNX18, SOCS6, SORBS2, SOS2, SOX11, SOX6, SP3, SPAG9, SPRED1, SPRED2, SPRYD7, SPTLC2, SRPK2, SRRD, SSX2IP, ST6GALNAC5, STAM, STAU1, STIM2, STK39, STMN4, SUCLG1, SULF1, SUN1, SYNCRIP, SYT1, SZRD1, TAB3, TADA2A, TAFA4, TAOK1, TAOK3, TBC1D23, TCEA2, TCF21, TCF3, TDG, TEAD1, TENM1, TENT4B, TFRC, THSD7A, TIAL1, TIAM1, TJP2, TLE4, TMEM117, TMEM170A, TMEM26, TMEM47, TMSB4X, TMSB4Y, TMTC1, TNFSF10, TNPO1, TNRC6B, TOP2B, TP53INP1, TP53INP2, TPP2, TRIM33, TRIO, TRIP12, TRMT1L, TRPS1, TSC1, TSHZ3, TSLIG3A, TSPAN3, TSPAN7, TSSC4, TTC28, TWIST1, TXLNG, UBE2H, UBE2Q2, UBE2W, UBE3A, UBR3, UBXN2B, UFL1, ULK2, USP1, USP31, USP38, USP42, USP46, USP6NL, UXS1, VAMP4, VCL, VIM, VKORC1L1, VTA1, VTI1A, VTI1B, WAPL, WARS2, WASL, WIPI2, WNK2, WNT3A, WNT4, WNT5A, WWTR1, XKR6, XPO4, YAF2, YAP1, YPEL1, YPEL3, YPEL4, ZBTB18, ZBTB2, ZBTB33, ZBTB41, ZBTB46, ZC2HC1A, ZC3H15, ZCCHC14, ZEB1, ZFHX3, ZFP36L1, ZFX, ZFY, ZMAT4, ZMIZ1, ZNF157, ZNF207, ZNF217, ZNF230, ZNF292, ZNF367, ZNF425, ZNF430, ZNF438, ZNF471, ZNF487, ZNF507, ZNF512B, ZNF644, ZNF664, ZNF736, ZZZ3
Column: 41598_2017_10900_MOESM3_ESM.xls-TargetScan7-Supplementary_Table_S4_Target_genes_of_gga-miR-223_predicted_by_TargetScan
Caption: Supplementary Table S4 Target genes of gga-miR-223

Genes (655): AARS1, AATF, ABCD3, ABCF2, ABCF3, ABHD17A, ACAD8, ACAT1, ACAT2, ACD, ACOT7, ACOT8, ACTG1, ADAM33, ADAR, ADNP, AGAP3, AGBL5, AGPAT2, AHCYL1, AIF1L, AIP, AK1, AKAP9, ALG3, ALPL, ANAPC2, ANGPTL2, ANKRD44, ANKZF1, ANLN, ANO5, AP1AR, AP1B1, AP2M1, AP5Z1, APBA3, APBB1, APH1A, APLF, APRT, ARFIP1, ARHGAP15, ARHGAP19, ARID2, ARID4B, ARNT, ARRDC3, ASAP1, ASPM, ATIC, ATP6AP1, ATPAF2, B3GNT2, B4GALT2, BACH1, BCS1L, BICD2, BLTP3B, BMAL2, BNIP3L, BOD1L1, BORA, BPTF, BRD1, BRF1, BRWD3, BUD23, BYSL, C19orf25, C1QBP, C5, CA9, CAD, CAMK2G, CAPN1, CBFA2T2, CCDC134, CCDC18, CCND1, CCNG2, CCNI, CCNT2, CCPG1, CCT7, CD276, CDC6, CDCA7, CDK5RAP3, CDK9, CDKN2A, CDT1, CENPF, CEP290, CEP85L, CFAP36, CFLAR, CHMP1A, CHMP7, CHST2, CHTF8, CLP1, CLTB, CNOT12, CNOT6, CNTRL, COG1, COMMD3, COQ9, COX15, COX7A2, COXFA4, CPD, CPLANE1, CPSF7, CREB1, CREB3, CSNK1G2, CSRP1, CSTF2, CTPS1, CUL3, CUL4B, CWC27, CWF19L1, CX3CR1, CXCR5, DAP3, DCPS, DDB1, DECR2, DENND2D, DHODH, DHRSX, DHX30, DHX38, DKC1, DLST, DMAP1, DMXL1, DNAAF9, DNAJB2, DNMBP, DNPEP, DNTTIP1, DOC2B, DOCK10, DOCK2, DOHH, DOK2, DONSON, DPH1, DPH2, DPM2, DTX4, DUS3L, DUSP15, E2F2, ECE1, ECI1, EDC4, EFTUD2, EI24, EIF2B4, EIF4G1, EMG1, ENTPD6, EPHA2, EPYC, ERAL1, ERBIN, EXOC3L1, FAAH2, FAM193A, FAM78A, FANCD2, FANCE, FAS, FASTK, FASTKD4, FCHSD1, FGFR4, FGL2, FKBP8, FLAD1, FLII, FPGS, GAA, GAPDH, GBE1, GID8, GINS1, GINS2, GINS4, GMDS, GMPPA, GMPPB, GOT2, GPAT4, GPATCH8, GPN2, GSAP, GSR, GTF3C2, GYG1, HADHA, HCFC2, HEATR5A, HEBP1, HECTD1, HGS, HINFP, HINT2, HIPK3, HIVEP2, HJURP, HM13, HPDL, HPS6, HSP90AB1, HSP90B1, HYAL3, IAH1, ICE2, IDH2, IFNAR1, IL16, IMP4, IMPDH2, INPP4B, INPP5A, INTS3, INTS6, ITGA4, ITPA, JMJD1C, KAT2A, KDM4C, KIF15, KIF16B, KIF18A, KIF18B, KIF2A, KIF7, KLF6, KLHDC3, KLHL12, KLHL36, KMT2C, KMT5B, LAMTOR2, LARGE2, LDHA, LIMK1, LIMS1, LLGL1, LMAN2, LMF2, LRRFIP2, LTAP1, LY96, LYPLA2, LZTS2, MACO1, MAFA, MAML2, MAN2A1, MANSC4, MAP2K2, MAP7, MAPK6, MAPT, MAT1A, MBNL2, MCAT, MCEE, MCFD2, MCM2, MCM3, MCM5, MCTP2, MDH2, MED16, MED24, MED27, METTL13, MFGE8, MGRN1, MICAL3, MICU3, MIEF1, MKI67, MMP15, MMRN1, MMS19, MON1A, MORC3, MPHOSPH9, MPI, MPPE1, MRM1, MRPL10, MRPL16, MRPL17, MRPL2, MRPL24, MRPL38, MRPL44, MRPS2, MSRB1, MTMR11, MTUS2, MUL1, MUTYH, MVD, MXD4, MYCL, MYLK2, MYO1G, NAA16, NAPRT, NCAPH2, NCDN, NCLN, NDC80, NDUFB6, NDUFS8, NDUFV1, NFE2L2, NFKB2, NHP2, NIFK, NIP7, NKIRAS2, NKTR, NMRK2, NNT, NOB1, NOL6, NOP16, NOP2, NPB, NPFFR1, NPM3, NRAP, NSUN4, NSUN5, NTMT1, NUBP2, NUDCD3, NUDT16L1, NUP160, NUP42, NUP93, OGDH, OGFOD1, OSBP, OSBPL3, P2RX7, PACC1, PALD1, PAOX, PARM1, PATL2, PCF11, PCMTD1, PCNA, PCNT, PCYOX1L, PCYT2, PDIA4, PDLIM7, PDPR, PDS5B, PDXP, PDZD8, PES1, PEX16, PFDN2, PFKL, PGAM1, PHB1, PHB2, PHF3, PHKG1, PIGS, PIK3CG, PINK1, PKM, PKN2, PLCH1, PLCL2, PLEKHA1, PLEKHJ1, PLEKHM1, PLEKHM2, PLK3, PLPP5, PLS1, PMM1, PMVK, PNPLA8, PNRC2, POFUT1, POLE, POLG, POLH, POLK, POLR2C, POLR2E, POLRMT, PPCS, PPIA, PPIE, PPP1R3B, PPP2R5C, PPP3CA, PPRC1, PRDM10, PRPF19, PRPF38B, PRPF8, PSMA3, PSMB1, PSMB3, PSMB4, PSMD11, PSMD2, PSMD3, PSMF1, PTCH2, PTK7, PTPA, PTPN12, PTPRC, PUS3, PYGB, PYGL, R3HCC1, RAB3IL1, RAB9A, RACK1, RAPGEF2, RARS1, RASA2, RB1CC1, RBBP8, RBM26, RBSN, RCC1, REEP5, RELL1, RELT, REV3L, RFC5, RGS18, RHOBTB2, RHOG, RIC1, RLF, RNF121, RNF130, RNF208, RNF25, ROCK1, RPL23A, RPL27, RPL29, RPL38, RPL7A, RPLP0, RPLP1, RPP30, RPS11, RPS2, RPS21, RPS28, RPS3, RPS4X, RPUSD4, RRM1, RRP12, RRP7A, RRP8, SACS, SAMM50, SC5D, SCAP, SELENOO, SENP6, SENP7, SESTD1, SF3A1, SF3A2, SF3B3, SF3B4, SH3PXD2A, SHF, SHLD2, SHMT1, SIGMAR1, SIRT1, SKIC2, SLC12A9, SLC20A1, SLC25A1, SLC25A14, SLC25A39, SLC25A4, SLC25A6, SLC27A4, SLC29A1, SLC2A6, SLC35C1, SLC35F6, SLC43A3, SLC52A3, SLK, SLTM, SLU7, SMAD3, SMC4, SMIM12, SNAP29, SNAP91, SNRNP40, SNRPA1, SNTA1, SNUPN, SP3, SP4, SPATA2L, SPDL1, SPPL2A, SPR, SREBF2, SSRP1, SSU72, ST6GAL1, STAM, STARD3, STK10, STK16, STK26, STK3, STOML2, STRIP1, STT3A, SYNE1, SYNGR1, TAF1C, TAP2, TBC1D15, TBL3, TCP11L2, TDRD3, THOC2, THOC5, THOP1, THUMPD1, TIMCC, TIMM13, TIMM17A, TIMM8A, TK1, TLK1, TM9SF4, TMEM115, TMEM135, TMEM141, TMEM192, TMEM214, TMEM258, TMEM259, TMEM39A, TMEM68, TMF1, TMLHE, TMUB1, TNFRSF1B, TNPO3, TP53RK, TRAIP, TRAP1, TRAPPC8, TRIM3, TRIM62, TRMT10A, TSPAN12, TSR1, TTC3, TUBB3, TUBE1, TULP3, TUT4, TUT7, TWNK, TXNRD1, TYSND1, UBE2B, UBQLN4, UBR2, UCK2, ULK3, UNC45A, UNG, UQCRC1, UQCRC2, UROD, USP16, USP19, USP33, USP34, USP36, USP40, USP5, USP8, UTP4, VAC14, VAMP3, VDAC1, VDAC2, VPS13C, VPS33B, VPS37C, WASF2, WASHC3, WBP11, WDR77, WHAMM, WIPF2, WLS, WWP1, WWTR1, XRN1, YARS1, ZBED4, ZBTB38, ZC3H6, ZC3H7A, ZC3HC1, ZDHHC16, ZDHHC9, ZEB1, ZMAT5, ZMYND11, ZMYND19, ZNF217, ZNF292, ZNF318, ZNF319, ZNF384, ZNF414, ZNF644, ZNF814
Column: 41598_2017_10900_MOESM2_ESM.xls-FDR_0_01-Unnamed_1
Caption: Supplementary Table S3 748 DEGs

Paper: PMC5579197
